Paper: PMC7811284
Gene lists read by software from the paper's tables and supplementary files (Rummagene). Names were converted to human gene symbols, whatever the organism studied; row order is not kept.

Column: peerj-09-10529-s003.csv--GeneID
Caption: Differentially expressed mRNAs.Differential expression analysis was performed using the DESeq2, p-value < 0.05 and |Fold change| > 1.5 was set as the threshold for mRNAs that are significantly differentially expressed  Click here for additional data file
Genes (122): ABRA ABTB2 ACTA2 ADAM20 ADM2 ADPRHL1 AIF1 AMZ1 ANKRD63 ANO3 AQP1 ARC ASB2 BAMBI BMP6 BTBD19 C16orf95 CABLES1 CACNB4 CACNG8 CAMK2N2 CDHR2 CENPS CKLF-CMTM1 CLDN23 CSF1 CSF2 CSF3 CXCL1 CXCL2 CXCL3 DEPDC4 DGKI DHRSX DKK2 DMP1 DUSP8 EFCAB6 EGR3 EGR4 ENPP1 ETV7 EXOC3L4 EXPH5 FARP1 FBLL1 FOSB FOXQ1 G0S2 GADD45B GATD3 GBP2 GJB1 GNL1 GOLGA8R GOLGA8S GPANK1 GPR137C GPR174 GPSM3 H3C15 HRK HSPA6 HSPE1 IGFALS IGSF10 IL24 INHBE KDM6B KGD4 KIAA0319 KRT18 KRT8 LAMA5 LIF LILRA2 LRG1 LRRC63 LRRIQ3 LTB4R2 MAGED1 MARCHF1 MED22 MICA MOAP1 MRPL45 NKAPL NR4A1 NR4A2 NR4A3 OSM PAIP2B PILRA PKP2 PNPLA1 PRSS53 PTGS2 RNF128 RNF212 ROS1 RRAD RRH SCG3 SGPP1 SH2D2A SLC37A4 SLC9C2 SNAI1 SOCS1 SPRY1 SUMO4 SYCE1L TMEM114 TMEM88 TNFAIP6 UNC13A XCL1 XCL2 ZBTB3 ZNF497 ZNF556 ZNHIT3

Column: peerj-09-10529-s003.csv--Symbol
Genes (121): ABRA ABTB2 ACTA2 ADAM20 ADM2 ADPRHL1 AIF1 AMZ1 ANKRD63 ANO3 AQP1 ARC ASB2 BAMBI BMP6 BTBD19 C16orf95 CABLES1 CACNB4 CACNG8 CAMK2N2 CDHR2 CENPS CKLF-CMTM1 CLDN23 CSF1 CSF2 CSF3 CXCL1 CXCL2 CXCL3 DEPDC4 DGKI DHRSX DKK2 DMP1 DUSP8 EFCAB6 EGR3 EGR4 ENPP1 ETV7 EXOC3L4 EXPH5 FARP1 FBLL1 FOSB FOXQ1 G0S2 GADD45B GATD3 GBP2 GJB1 GNL1 GOLGA8R GOLGA8S GPANK1 GPR137C GPR174 GPSM3 H3C15 HRK HSPA6 HSPE1 IGFALS IGSF10 IL24 INHBE KDM6B KGD4 KIAA0319 KRT18 KRT8 LAMA5 LIF LILRA2 LRG1 LRRC63 LRRIQ3 LTB4R2 MAGED1 MED22 MICA MOAP1 MRPL45 NKAPL NR4A1 NR4A2 NR4A3 OSM PAIP2B PILRA PKP2 PNPLA1 PRSS53 PTGS2 RNF128 RNF212 ROS1 RRAD RRH SCG3 SGPP1 SH2D2A SLC37A4 SLC9C2 SNAI1 SOCS1 SPRY1 SUMO4 SYCE1L TMEM114 TMEM88 TNFAIP6 UNC13A XCL1 XCL2 ZBTB3 ZNF497 ZNF556 ZNHIT3
